Paper: PMC4092887
Gene lists read by software from the paper's tables and supplementary files (Rummagene). Names were converted to human gene symbols, whatever the organism studied; row order is not kept.

Column: ajas-26-12-1665-2.pdf-1-Unnamed_0; ajas-26-12-1665-2.pdf-3-Gene
Genes (7): HMBS GAPDH TBP HPRT1 YWHAZ EEF1A2 ACTB
